Paper: PMC10223534
Gene lists read by software from the paper's tables and supplementary files (Rummagene). Names were converted to human gene symbols, whatever the organism studied; row order is not kept.

Column: life-13-01225.nxml--Unnamed_0
Caption: Cell cycle was the most significant related pathway and altered genes are listed in **Table 1**  The list of overlapping cell cycle genes and expression level changes (LogFC) based on gene ontology analysis using genes from the intersection among LIHC, LUAD and PAADORC6ESPL1CCNB2PKMYT1CDC45TTKPLK1E2F1CDC25CCDC20CDC6CDK1BUB1BBUB1
Genes (14): BUB1, BUB1B, CCNB2, CDC20, CDC25C, CDC45, CDC6, CDK1, E2F1, ESPL1, ORC6, PKMYT1, PLK1, TTK
